Paper: PMC13813122
Source: Rummagene, which extracts columns of genes from supplementary tables. Genes are given as human symbols even where the study used another organism, and not in the table's order.

Column: v1.xml-Table_1-Checkpoint
Genes (5): CD274, CD47, HLA-G, IDO1, VTCN1
